Paper: PMC4253428 (part 1 of 2)
Gene lists read by software from the paper's tables and supplementary files (Rummagene). Names were converted to human gene symbols, whatever the organism studied; row order is not kept.

Column: oncotarget-05-9199-s001.xlsx-Table_S3-Unnamed_6
Caption: updated list of genes coding for cell surface proteins was generated for this study (**Supplementary information Table S1**)
Genes (2019): ABCA1, ABCA12, ABCA13, ABCA3, ABCA4, ABCA6, ABCA7, ABCA8, ABCA9, ABCB11, ABCB4, ABCC1, ABCC3, ABCC4, ABCC5, ABCC8, ABCC9, ABCG1, ABCG4, ABCG5, ABCG8, ABHD1, ABHD12, ACBD4, ACE, ACE2, ACKR3, ACKR5, ACMSD, ACSL5, ACSL6, ACVR1, ACVR1B, ACVR2A, ACVR2B, ACVRL1, ADAM12, ADAM17, ADAM18, ADAM19, ADAM2, ADAM20, ADAM21, ADAM23, ADAM29, ADAM32, ADAM7, ADAM8, ADAM9, ADCY1, ADCY10, ADCY2, ADCY3, ADCY4, ADCY6, ADCY7, ADCY8, ADCY9, ADCYAP1R1, ADGRA2, ADGRA3, ADGRB1, ADGRB2, ADGRB3, ADGRD1, ADGRD2, ADGRE1, ADGRF3, ADGRF4, ADGRF5, ADGRG1, ADGRG2, ADGRG3, ADGRG4, ADGRG5, ADGRG6, ADGRG7, ADGRL1, ADGRL2, ADGRL3, ADGRV1, ADIPOR2, ADORA1, ADORA2A, ADRA1A, ADRA1B, ADRA2A, ADRA2B, ADRA2C, ADRB2, ADTRP, AGPAT2, AGPAT3, AGTR2, ALCAM, AMIGO1, AMIGO2, AMIGO3, ANKH, ANO1, ANO2, ANO5, ANO6, ANO7, ANO8, ANO9, APCDD1, APLNR, APLP1, APP, AQP1, AQP10, AQP2, AQP5, AQP6, AQP7, ARMH4, ARSH, ARSL, ASGR2, ASTN1, ASTN2, ATAD5, ATCAY, ATG9A, ATP10A, ATP10D, ATP11A, ATP12A, ATP13A1, ATP13A2, ATP13A5, ATP1A1, ATP1A2, ATP1A3, ATP1A4, ATP1B2, ATP1B3, ATP1B4, ATP2A2, ATP2A3, ATP2B1, ATP2B2, ATP2B3, ATP2B4, ATP2C2, ATP4A, ATP4B, ATP6AP1, ATP6V0A2, ATP6V0A4, ATP6V0B, ATP6V0C, ATP7A, ATP7B, ATP8A1, ATP8A2, ATP8B1, ATP8B2, ATP8B3, ATP8B4, ATP9A, ATP9B, ATRN, AVPR1A, AVPR1B, AVPR2, AWAT2, AXL, BACE1, BACE2, BAK1, BAX, BCHE, BDKRB1, BDKRB2, BEST1, BEST2, BEST3, BEST4, BIK, BMPR2, BOC, BRS3, BSG, BSND, BTN2A1, BTN2A2, BTN3A1, BTN3A3, BTNL8, BTNL9, C1orf162, C3AR1, C5AR1, C5AR2, C6orf89, CA12, CA14, CABP7, CACHD1, CACNA1B, CACNA1C, CACNA1D, CACNA1E, CACNA1F, CACNA1G, CACNA1H, CACNA1I, CACNA1S, CACNG4, CACNG5, CACNG7, CADM1, CALHM2, CALHM5, CALN1, CASR, CATSPER1, CATSPER4, CATSPERB, CATSPERD, CATSPERG, CCDC136, CCDC51, CCKAR, CCKBR, CCL18, CCPG1, CCR2, CCR3, CCR4, CCR5, CCR6, CCR7, CCR8, CD101, CD163, CD163L1, CD164L2, CD1B, CD1C, CD1E, CD2, CD200R1, CD200R1L, CD207, CD22, CD226, CD247, CD248, CD276, CD28, CD300LB, CD33, CD34, CD36, CD37, CD3G, CD4, CD40, CD46, CD48, CD63, CD72, CD81, CD83, CD9, CD93, CD96, CDC50A, CDCP1, CDH1, CDH10, CDH11, CDH12, CDH15, CDH16, CDH17, CDH18, CDH2, CDH20, CDH22, CDH23, CDH24, CDH26, CDH3, CDH4, CDH5, CDH6, CDH7, CDH8, CDH9, CDHR1, CDHR3, CDKAL1, CDON, CEACAM1, CEACAM16, CEACAM4, CELSR1, CELSR2, CELSR3, CEMIP2, CFAP65, CFTR, CH25H, CHL1, CHPT1, CHRM1, CHRM2, CHRM3, CHRM4, CHRM5, CHRNA1, CHRNA2, CHRNA4, CHRNA6, CHRNB1, CHRNB2, CHRNB3, CHRNB4, CHRNE, CHRNG, CHST15, CKAP4, CLCA4, CLCC1, CLCN1, CLCN2, CLCN4, CLCN6, CLCN7, CLCNKA, CLDN1, CLDN10, CLDN12, CLDN17, CLDN18, CLDN2, CLDN3, CLDN5, CLDN7, CLDN8, CLEC10A, CLEC14A, CLEC17A, CLEC1A, CLEC4A, CLEC4G, CLMN, CLMP, CLN6, CLPTM1L, CLRN1, CLRN3, CLSTN1, CLSTN2, CLSTN3, CMKLR2, CMTM1, CMTM4, CNGA3, CNGA4, CNGB3, CNIH2, CNNM2, CNNM4, CNR1, CNR2, CNST, CNTNAP1, CNTNAP2, CNTNAP4, CNTNAP5, COL17A1, COL25A1, COLEC12, COQ2, CORIN, CR1, CR2, CRB1, CRB2, CRHR2, CRIM1, CRTAM, CSF1, CSF2RB, CSF3R, CSMD1, CSMD2, CSMD3, CSPG4, CUZD1, CWH43, CX3CL1, CX3CR1, CXCR1, CXCR2, CXCR3, CXCR6, CYB561A3, CYB561D2, CYP2U1, CYSLTR1, DAG1, DAGLA, DCAKD, DCBLD1, DCC, DCHS1, DCHS2, DCST2, DCSTAMP, DCT, DDR2, DENND1B, DGCR2, DISP1, DISP2, DLK2, DLL1, DLL4, DMAC1, DNAJB12, DNAJC22, DNAJC30, DOLK, DPP10, DPP6, DPY19L2, DPY19L3, DRD2, DRD5, DSC1, DSCAM, DSCAML1, DUOX1, DUOX2, DUOXA1, DYSF, ECE1, ECE2, ECEL1, EDA2R, EDAR, EDNRB, EFNB2, EFNB3, EGF, EGFR, ELAPOR1, ELAPOR2, ELFN2, ELN, ELOVL6, EMCN, EML2, EMP3, ENG, ENTPD2, ENTREP3, EPHA1, EPHA10, EPHA2, EPHA3, EPHA5, EPHA7, EPHA8, EPHB1, EPHB3, EPHB4, EPHB6, EPOR, ERBB2, ERBB3, ERBB4, ERMAP, ERMP1, ESYT1, ESYT3, EVA1A, EVC2, EVI2A, EVI2B, F2R, F2RL1, F2RL2, F2RL3, F3, FA2H, FADS1, FADS2, FADS6, FAM171A1, FAM209A, FAM209B, FAM234B, FANCM, FAT1, FAT2, FAT4, FCAR, FCGR2A, FCGR3A, FCGRT, FCRL2, FCRL3, FCRL4, FCRL5, FER1L5, FER1L6, FFAR1, FFAR2, FGFR1, FGFR2, FGFR3, FGFRL1, FITM1, FLRT1, FLRT2, FLRT3, FLT3, FLT4, FMR1NB, FNDC3A, FNDC3B, FNDC5, FNDC9, FOLR1, FPR1, FPR2, FPR3, FRAS1, FREM2, FSHR, FXYD5, FZD1, FZD10, FZD3, FZD5, FZD7, FZD8, FZD9, G6PC3, GABBR2, GABRA2, GABRA4, GABRA5, GABRA6, GABRB1, GABRB2, GABRB3, GABRE, GABRG1, GABRG3, GABRP, GABRQ, GABRR1, GABRR2, GALR1, GDPD4, GDPD5, GGT7, GHITM, GHRHR, GHSR, GIMAP2, GJA10, GJA3, GJA4, GJA5, GJA8, GJA9, GJB2, GJB3, GJB4, GJB5, GJC1, GJC2, GJC3, GJD2, GJD3, GJD4, GLIPR1, GLP2R, GLRA1, GLRB, GOLGA5, GP1BA, GP2, GP5, GP6, GPAA1, GPBAR1, GPER1, GPR101, GPR119, GPR135, GPR137B, GPR139, GPR142, GPR143, GPR148, GPR149, GPR15, GPR152, GPR153, GPR155, GPR156, GPR157, GPR158, GPR161, GPR17, GPR176, GPR179, GPR18, GPR21, GPR31, GPR37, GPR39, GPR45, GPR55, GPR6, GPR61, GPR63, GPR68, GPR75, GPR78, GPR84, GPRC5C, GRAMD1A, GRAMD2A, GRAMD4, GRIA1, GRIA2, GRIA3, GRIA4, GRID1, GRID2, GRIK1, GRIK2, GRIK3, GRIK4, GRIK5, GRIN1, GRIN2A, GRIN2B, GRIN2C, GRIN2D, GRIN3A, GRIN3B, GRINA, GRM1, GRM2, GRM3, GRM4, GRM6, GRM7, GRM8, GSG1, GSG1L, GUCY2C, GUCY2D, GUCY2F, GYPA, GYPC, GYPE, HACD1, HAS1, HAS2, HAVCR1, HAVCR2, HCAR1, HCAR3, HCN1, HCN3, HCN4, HCRTR1, HCRTR2, HEPACAM, HEPACAM2, HERPUD2, HHAT, HLA-B, HLA-DOB, HLA-DQA1, HLA-DQA2, HLA-DQB1, HLA-DRB5, HLA-F, HM13, HRH2, HS6ST2, HTR1A, HTR1B, HTR1D, HTR1E, HTR1F, HTR2A, HTR2B, HTR3B, HTR3C, HTR3E, HTR4, HTR5A, ICAM1, ICAM5, ICOSLG, IFI27, IFITM1, IFITM5, IFNAR2, IFNGR2, IFNLR1, IGDCC4, IGF1R, IGF2R, IGFLR1, IGSF1, IGSF11, IGSF3, IGSF8, IGSF9, IL10RA, IL11RA, IL12RB1, IL12RB2, IL17RC, IL17RE, IL18R1, IL1R1, IL1R2, IL1RAP, IL1RAPL1, IL1RAPL2, IL21R, IL2RA, IL2RG, IL31RA, IL33R, IL36R, IL6R, IL6ST, IL7R, ILDR1, IMPG1, IMPG2, INPP4A, INSIG1, INSIG2, INSR, INSRR, ISLR2, ITGA10, ITGA11, ITGA2, ITGA2B, ITGA3, ITGA4, ITGA7, ITGA9, ITGAD, ITGAL, ITGAV, ITGAX, ITGB2, ITGB3, ITGB5, ITGB7, ITGB8, ITM2C, ITPR1, ITPR2, ITPRIPL1, ITPRIPL2, IZUMO1, JAG1, JAG2, JAKMIP3, JAM3, JTB, KCNA1, KCNA10, KCNA2, KCNA3, KCNA4, KCNA5, KCNA6, KCNA7, KCNB1, KCNB2, KCNC1, KCNC2, KCNC4, KCND1, KCND2, KCND3, KCNE1, KCNE4, KCNG4, KCNH1, KCNH2, KCNH3, KCNH4, KCNH5, KCNH6, KCNH7, KCNH8, KCNJ1, KCNJ10, KCNJ11, KCNJ15, KCNJ16, KCNJ3, KCNJ5, KCNJ6, KCNJ8, KCNJ9, KCNK10, KCNK13, KCNK16, KCNK3, KCNK4, KCNK9, KCNMA1, KCNMB1, KCNMB2, KCNN1, KCNN2, KCNN3, KCNQ1, KCNQ2, KCNQ3, KCNS1, KCNS2, KCNT1, KCNV1, KCNV2, KEL, KIAA0319, KIAA0319L, KIDINS220, KIR2DS4, KIRREL1, KIRREL2, KIT, KL, KLB, KLRG2, KRTAP19-3, L1CAM, LAG3, LAMP1, LAX1, LAYN, LCT, LDLR, LDLRAD3, LETM1, LGR5, LGR6, LHFPL1, LHFPL3, LHFPL4, LHFPL5, LHFPL6, LILRB1, LILRB3, LILRB4, LILRB5, LIM2, LINGO1, LINGO4, LMBRD1, LMF1, LMF2, LMTK2, LNPEP, LPAR1, LPAR2, LPAR3, LPAR4, LPAR6, LPCAT4, LPGAT1, LRBA, LRCH4, LRFN3, LRFN5, LRIG1, LRIG3, LRIT2, LRIT3, LRP1, LRP10, LRP1B, LRP4, LRP5, LRP6, LRP8, LRRC15, LRRC25, LRRC3, LRRC32, LRRC37A3, LRRC37B, LRRC3B, LRRC4, LRRC4C, LRRC52, LRRC55, LRRC59, LRRC66, LRRC8A, LRRC8D, LRRC8E, LRRN1, LRRN3, LRRN4, LRRTM1, LRRTM3, LRRTM4, LRTM1, LSR, LTB4R, LTBR, LTC4S, LTK, LY75, LY9, M6PR, MAL, MAL2, MARCO, MAS1, MAVS, MBOAT2, MC3R, MCAM, MCHR1, MCOLN1, MCTP1, MCTP2, MCUR1, MEGF10, MEGF11, MEGF8, MEP1A, MEP1B, MERTK, MFAP3L, MFRP, MFSD12, MFSD2A, MFSD6, MGAM, MGAT5B, MIA2, MINAR1, MIP, MLEC, MLNR, MMD2, MME, MMP14, MMP16, MMP24, MOGAT3, MPL, MR1, MRC2, MRGPRD, MRGPRX1, MRGPRX3, MS4A1, MS4A10, MS4A15, MS4A7, MS4A8, MSR1, MST1R, MTNAP1, MTNR1A, MTUS1, MUC1, MUC13, MUC16, MUC17, MUC4, MUCL3, MUSK, MXRA8, MYOF, MYORG, NAALADL2, NALCN, NCAM1, NCAM2, NCEH1, NCLN, NCR1, NCSTN, NECTIN1, NEO1, NFAM1, NFASC, NINJ1, NIPA1, NIPAL1, NIPAL3, NKAIN1, NKAIN4, NKG7, NKPD1, NLGN1, NLGN2, NLGN4X, NMUR1, NMUR2, NOTCH2, NOX5, NPBWR1, NPBWR2, NPFFR1, NPHS1, NPHS2, NPR3, NPSR1, NPTN, NPY1R, NPY2R, NRCAM, NRG1, NRG2, NRG3, NRP1, NRP2, NRROS, NRXN1, NRXN2, NRXN3, NTRK1, NTRK3, NTSR2, OCA2, OLR1, OPN1LW, OPN1SW, OPN3, OPN4, OPN5, OPRD1, OPRK1, OPRL1, OPRM1, OR10A7, OR10G7, OR10G8, OR10G9, OR10H2, OR10H3, OR10J1, OR10J5, OR10K2, OR10P1, OR10Q1, OR10T2, OR10V1, OR10W1, OR10X1, OR10Z1, OR11H4, OR11H6, OR11L1, OR12D2, OR13A1, OR13C2, OR13C3, OR13C4, OR13C5, OR13C8, OR13D1, OR13F1, OR13G1, OR13J1, OR14C36, OR1A1, OR1A2, OR1C1, OR1D2, OR1D5, OR1E1, OR1F1, OR1J1, OR1J2, OR1K1, OR1L3, OR1L6, OR1M1, OR1N2, OR1Q1, OR1S1, OR2A12, OR2A14, OR2A2, OR2A25, OR2A7, OR2AE1, OR2AG1, OR2AG2, OR2AK2, OR2AT4, OR2B11, OR2B2, OR2B6, OR2C1, OR2C3, OR2D2, OR2D3, OR2G6, OR2J3, OR2K2, OR2L13, OR2L3, OR2L8, OR2M2, OR2M4, OR2M5, OR2S2, OR2T1, OR2T10, OR2T11, OR2T12, OR2T29, OR2T33, OR2T4, OR2T6, OR2T8, OR2V2, OR2Z1, OR3A1, OR3A2, OR4A15, OR4A16, OR4A47, OR4C13, OR4C6, OR4D10, OR4D11, OR4D6, OR4D9, OR4E2, OR4F15, OR4F6, OR4K13, OR4K15, OR4K2, OR4K5, OR4L1, OR4M1, OR4M2, OR4N2, OR4N4, OR51A7, OR51B2, OR51D1, OR51E1, OR51E2, OR51F2, OR51G2, OR51I1, OR51I2, OR51M1, OR51S1, OR51T1, OR52A1, OR52B2, OR52B6, OR52D1, OR52E2, OR52E4, OR52H1, OR52I1, OR52J3, OR52K1, OR52K2, OR52L1, OR52M1, OR52N1, OR52N4, OR52N5, OR52R1, OR52W1, OR56A3, OR5A2, OR5AC2, OR5AR1, OR5AU1, OR5B17, OR5B2, OR5B21, OR5C1, OR5D13, OR5D14, OR5D16, OR5F1, OR5H1, OR5H15, OR5H2, OR5J2, OR5K4, OR5L1, OR5L2, OR5M1, OR5M11, OR5M3, OR5P2, OR5V1, OR6A2, OR6B1, OR6C2, OR6C4, OR6C6, OR6C70, OR6C76, OR6F1, OR6K2, OR6K6, OR6M1, OR6N1, OR6N2, OR6Q1, OR6S1, OR6Y1, OR7A5, OR7C1, OR7G1, OR7G2, OR8A1, OR8B12, OR8B4, OR8B8, OR8D1, OR8D2, OR8D4, OR8G5, OR8H1, OR8H2, OR8I2, OR8J3, OR8K1, OR8K3, OR8K5, OR8U3, OR9A2, OR9G4, OR9G9, OR9K2, OR9Q2, ORMDL3, OSMR, OTOF, OTOP1, OTOP2, OTOP3, OXGR1, OXTR, P2RX2, P2RX3, P2RX5, P2RX6, P2RY1, P2RY4, P2RY6, PACC1, PAM, PANX1, PANX2, PANX3, PAQR4, PAQR6, PAQR7, PAQR9, PARL, PARM1, PCDH1, PCDH10, PCDH11X, PCDH12, PCDH15, PCDH18, PCDH19, PCDH20, PCDH7, PCDH8, PCDH9, PCDHA1, PCDHA10, PCDHA11, PCDHA12, PCDHA13, PCDHA2, PCDHA3, PCDHA4, PCDHA5, PCDHA6, PCDHA7, PCDHA8, PCDHA9, PCDHAC1, PCDHAC2, PCDHB1, PCDHB10, PCDHB11, PCDHB12, PCDHB13, PCDHB14, PCDHB15, PCDHB16, PCDHB2, PCDHB3, PCDHB5, PCDHB6, PCDHB7, PCDHB8, PCDHB9, PCDHGA1, PCDHGA10, PCDHGA11, PCDHGA12, PCDHGA2, PCDHGA3, PCDHGA4, PCDHGA5, PCDHGA6, PCDHGA7, PCDHGA8, PCDHGA9, PCDHGB1, PCDHGB2, PCDHGB3, PCDHGB4, PCDHGB5, PCDHGB6, PCDHGC3, PCDHGC4, PCDHGC5, PCNX1, PDCD1LG2, PDE3A, PDE3B, PDGFRA, PDGFRB, PGAP1, PGAP2, PGAP3, PHTF2, PIEZO1, PIEZO2, PIGG, PIGM, PIGQ, PIGR, PIGV, PIGZ, PILRA, PILRB, PIP4P1, PKD1, PKD1L1, PKD1L2, PKD2L1, PKD2L2, PKDREJ, PKHD1, PLA2R1, PLAAT2, PLAAT3, PLB1, PLPP3, PLPP4, PLPPR4, PLXDC1, PLXDC2, PLXNA1, PLXNA2, PLXNC1, PLXND1, PMEL, PMEPA1, PNKD, PNPLA2, PODXL, PPP1R3A, PPP1R3F, PRIMA1, PRLR, PROCR, PROKR1, PROKR2, PROM1, PROM2, PRRG1, PRRG2, PRTG, PSEN1, PSEN2, PSENEN, PTAFR, PTCH1, PTCH2, PTCHD3, PTDSS1, PTGDR, PTGDR2, PTGFRN, PTGIR, PTH1R, PTH2R, PTK7, PTPN1, PTPN5, PTPRA, PTPRD, PTPRE, PTPRF, PTPRG, PTPRH, PTPRJ, PTPRK, PTPRM, PTPRN, PTPRR, PTPRS, PTPRU, PTPRZ1, PVRIG, PYCARD, QSOX1, RAET1E, RAMP3, RDH10, RELT, RETREG2, RETREG3, RFT1, RGS9BP, RGSL1, RHBDD1, RHBDD2, RHBDF2, RHBDL1, RHBDL2, RHBDL3, RHBG, RHCG, RHD, RHO, RIC3, RMP64, RNF112, RNF128, RNF130, RNF139, RNF145, RNF150, RNF152, RNF175, RNF182, RNF19A, RNF19B, RNF43, RNFT2, ROBO2, ROBO3, ROR1, ROR2, ROS1, RPN2, RRH, RTP2, RXFP3, RXFP4, RYR1, RYR2, RYR3, S1PR1, SARAF, SCAMP2, SCARA3, SCARB1, SCN10A, SCN11A, SCN1A, SCN1B, SCN2A, SCN2B, SCN3A, SCN3B, SCN4A, SCN4B, SCN5A, SCN7A, SCN8A, SCN9A, SCNN1A, SCNN1B, SCNN1G, SCTR, SDK1, SDK2, SELP, SELPLG, SEMA4A, SEMA4B, SEMA4C, SEMA4D, SEMA4F, SEMA4G, SEMA5A, SEMA5B, SEMA6A, SEMA6B, SEMA6D, SERINC1, SEZ6, SEZ6L, SFT2D2, SFTPC, SFXN3, SGCD, SGCE, SGPP2, SHISA2, SIDT1, SIDT2, SIGIRR, SIGLEC1, SIGLEC10, SIGLEC12, SIGLEC5, SIGLEC6, SIGLEC8, SIGMAR1, SIRPB1, SIRPG, SLAMF1, SLAMF7, SLAMF8, SLAMF9, SLC10A2, SLC10A6, SLC11A1, SLC11A2, SLC12A1, SLC12A3, SLC12A4, SLC12A5, SLC12A7, SLC12A8, SLC12A9, SLC13A1, SLC13A2, SLC13A3, SLC13A4, SLC13A5, SLC14A2, SLC15A1, SLC15A3, SLC15A4, SLC16A1, SLC16A11, SLC16A12, SLC16A13, SLC16A14, SLC16A2, SLC16A5, SLC16A6, SLC16A7, SLC16A8, SLC18A1, SLC18A2, SLC19A2, SLC1A3, SLC1A7, SLC20A1, SLC22A1, SLC22A10, SLC22A11, SLC22A14, SLC22A15, SLC22A16, SLC22A2, SLC22A3, SLC22A6, SLC22A7, SLC22A9, SLC23A1, SLC23A2, SLC23A3, SLC24A1, SLC24A2, SLC24A3, SLC25A3, SLC25A34, SLC25A53, SLC26A11, SLC26A2, SLC26A3, SLC26A4, SLC26A6, SLC26A7, SLC26A8, SLC26A9, SLC27A3, SLC27A4, SLC28A1, SLC28A3, SLC29A2, SLC2A1, SLC2A10, SLC2A11, SLC2A14, SLC2A4, SLC2A5, SLC2A6, SLC2A8, SLC2A9, SLC30A3, SLC30A6, SLC30A8, SLC31A2, SLC33A2, SLC34A2, SLC35A1, SLC35B4, SLC35E1, SLC35F3, SLC35G2, SLC35G5, SLC36A1, SLC36A2, SLC37A1, SLC38A10, SLC38A12, SLC38A3, SLC38A5, SLC39A1, SLC39A11, SLC39A13, SLC39A14, SLC39A2, SLC39A4, SLC39A5, SLC3A1, SLC3A2, SLC40A1, SLC41A1, SLC41A3, SLC43A1, SLC43A3, SLC44A1, SLC44A2, SLC44A5, SLC45A2, SLC45A3, SLC46A2, SLC47A2, SLC49A3, SLC4A1, SLC4A10, SLC4A11, SLC4A2, SLC4A3, SLC4A4, SLC4A5, SLC4A7, SLC4A8, SLC4A9, SLC52A1, SLC52A2, SLC5A1, SLC5A12, SLC5A4, SLC5A6, SLC5A9, SLC60A1, SLC60A2, SLC66A1, SLC68A1, SLC6A1, SLC6A11, SLC6A12, SLC6A13, SLC6A16, SLC6A17, SLC6A19, SLC6A2, SLC6A20, SLC6A3, SLC6A6, SLC6A7, SLC6A8, SLC6A9, SLC71A1, SLC7A1, SLC7A11, SLC7A13, SLC7A14, SLC7A2, SLC7A3, SLC7A7, SLC7A8, SLC7A9, SLC8A1, SLC8A2, SLC8A3, SLC8B1, SLC9A1, SLC9A2, SLC9A4, SLC9A5, SLC9B1, SLC9D1, SLCO1B1, SLCO2A1, SLCO2B1, SLCO3A1, SLCO4C1, SLCO5A1, SLCO6A1, SLITRK1, SLITRK2, SLITRK3, SLITRK4, SLITRK5, SLITRK6, SLMAP, SMO, SMPD2, SMPD3, SMPD4, SNX13, SNX19, SORCS1, SORCS2, SORCS3, SORL1, SPEM1, SPINT2, SPN, SPNS3, SPPL2B, SPPL2C, SRD5A3, SSTR1, SSTR5, ST14, ST3GAL5, STAB1, STAB2, STARD3, STARD3NL, STEAP3, STEAP4, STIM1, STRA6, STT3B, STX1B, STX3, STX4, STX7, SUCNR1, SUSD1, SUSD4, SUSD6, SV2A, SV2B, SV2C, SVOP, SVOPL, SYNE3, SYNGR1, SYNGR4, SYNPR, SYP, SYPL2, SYT10, SYT3, SYT5, SYT9, TAAR1, TAAR5, TAAR8, TAAR9, TACR1, TACR2, TAOK2, TAS1R1, TAS1R2, TAS2R1, TAS2R14, TAS2R39, TAS2R41, TAS2R43, TAS2R46, TBC1D4, TCIRG1, TCTN3, TEDDM1, TENM1, TEX2, TFR2, TGFA, TGFBR1, TGFBR2, TGFBR3, THBD, THSD1, TIE1, TIGIT, TIMD4, TLCD5, TLR1, TLR3, TLR6, TLR8, TM2D2, TM4SF4, TM6SF1, TM9SF1, TM9SF4, TMC1, TMC2, TMC4, TMC5, TMC8, TMCC1, TMCC2, TMCC3, TMCO4, TMCO5A, TMED3, TMEM100, TMEM117, TMEM121B, TMEM126B, TMEM130, TMEM132A, TMEM132B, TMEM132D, TMEM132E, TMEM139, TMEM140, TMEM143, TMEM145, TMEM164, TMEM17, TMEM171, TMEM174, TMEM176A, TMEM176B, TMEM18, TMEM192, TMEM198, TMEM201, TMEM204, TMEM209, TMEM245, TMEM25, TMEM255B, TMEM26, TMEM31, TMEM39A, TMEM39B, TMEM41A, TMEM45A, TMEM45B, TMEM53, TMEM60, TMEM63A, TMEM63B, TMEM63C, TMEM64, TMEM69, TMEM74, TMEM79, TMEM86A, TMEM8B, TMEM94, TMEM95, TMIE, TMIGD1, TMIGD2, TMPRSS13, TMPRSS5, TMPRSS6, TMPRSS9, TMTC1, TMTC2, TMTC4, TMUB1, TMUB2, TMX3, TMX4, TNFRSF12A, TNFRSF13B, TNFRSF19, TNFRSF21, TNFRSF25, TNFSF11, TNFSF12, TNFSF12-TNFSF13, TNFSF13B, TNFSF14, TNFSF9, TPCN2, TPO, TPTE, TRAF3IP3, TREM2, TREML2, TRHDE, TRPA1, TRPC3, TRPC4, TRPC5, TRPC6, TRPC7, TRPM1, TRPM2, TRPM3, TRPM4, TRPM5, TRPM6, TRPM7, TRPV2, TRPV3, TRPV4, TRPV5, TRPV6, TSHR, TSPAN1, TSPAN10, TSPAN16, TSPAN2, TSPAN31, TSPAN33, TSPAN5, TSPAN8, TSPAN9, TTYH2, TTYH3, TYRO3, TYROBP, TYRP1, UBIAD1, UBXN8, UGT3A1, UGT3A2, UMODL1, UNC5A, UNC5B, UNC5C, UNC93A, UNC93B1, UPK1B, UPK2, USE1, USH2A, USP19, USP48, UST, UTS2R, VAMP1, VAMP5, VANGL1, VANGL2, VASN, VCAM1, VIPR1, VIPR2, VLDLR, VMA12, VMP1, VN1R2, VSIG10, VSIG4, VSTM1, WBP1, WDR81, WDR82, WFS1, XCR1, XK, XKR4, XKR6, XKR7, XKR8, XKR9, XKRX, YIF1A, YIPF2, ZACN, ZAN, ZDHHC12, ZDHHC14, ZDHHC19, ZDHHC4, ZDHHC5, ZDHHC7, ZDHHC8, ZFPL1, ZFTRAF1, ZP1, ZP2, ZPLD1

Column: oncotarget-05-9199-s001.xlsx-Table_S4-Unnamed_6
Caption: updated list of genes coding for cell surface proteins was generated for this study (**Supplementary information Table S1**)
Genes (593): ABCA1, ABCA6, ABCA9, ABCC5, ABCC8, ABCG1, ACE2, ACKR5, ACVR1B, ACVR2A, ACVRL1, ADAM12, ADAM18, ADAM21, ADAM29, ADAM32, ADCY10, ADGRA3, ADGRB2, ADGRB3, ADGRE1, ADGRF4, ADGRG4, ADIPOR2, ADRA1A, ADRA1B, ADRB2, AGTR2, ALCAM, ANO1, ANO6, ANO7, ANO8, APCDD1, ARMH4, ASTN1, ATAD5, ATP10A, ATP10D, ATP1A1, ATP1B4, ATP2B3, ATP2C2, ATP8B1, ATP8B3, ATP9A, ATRN, AVPR1B, AXL, BAX, BEST3, BMPR2, BOC, BRS3, BTN2A1, BTN2A2, BTN3A3, C1orf162, C6orf89, CA14, CACNA1D, CACNA1G, CALHM2, CASR, CATSPERG, CCKBR, CCR2, CCR3, CD1B, CD34, CD4, CD40, CD48, CDC50A, CDH1, CDH11, CDH12, CDH23, CDH24, CDH26, CDH4, CDH8, CDH9, CDKAL1, CDON, CELSR1, CELSR3, CEMIP2, CFAP65, CHPT1, CHRM3, CHRM5, CHRNA1, CHRNA6, CHRNB4, CHST15, CLCA4, CLCC1, CLCN1, CLCN2, CLCNKA, CLDN2, CLDN3, CLDN5, CLDN7, CLEC1A, CLEC4A, CLMN, CLRN3, CLSTN3, CMTM1, CNGA3, CNNM4, COLEC12, CR2, CRB1, CSF2RB, CSMD1, CSMD2, CSMD3, CSPG4, CUZD1, CX3CL1, CX3CR1, CXCR6, CYSLTR1, DAG1, DCC, DCSTAMP, DCT, DISP1, DLK2, DLL1, DMAC1, DPP6, DPY19L2, DSCAM, DUOX2, DYSF, EDNRB, EFNB3, EGFR, EMP3, ENTPD2, EPHA1, EPHA2, EPHA5, EPHA8, EPHB6, ERBB3, ERMP1, EVC2, F2R, F2RL1, FADS1, FAM209A, FAM209B, FAM234B, FAT1, FAT2, FAT4, FCRL2, FCRL4, FCRL5, FER1L6, FGFR3, FGFRL1, FLRT1, FLRT2, FLT3, FNDC3A, FNDC3B, FNDC5, FOLR1, FSHR, FZD3, FZD7, G6PC3, GABRA5, GABRE, GABRG1, GABRG3, GABRR2, GDPD4, GHRHR, GJA3, GJA4, GJB2, GJB3, GLIPR1, GLRB, GOLGA5, GPR139, GPR148, GPR155, GPR158, GPR179, GPR18, GPR37, GPR84, GRIA1, GRM1, GRM3, GRM7, HCRTR2, HHAT, HTR1B, HTR1F, HTR3B, HTR3E, HTR5A, IFNGR2, IGDCC4, IGF2R, IGFLR1, IGSF8, IL12RB2, IL18R1, IL1R2, IL1RAPL2, IL2RG, IL31RA, IL6R, ILDR1, IMPG1, INSIG2, ITGA10, ITGA2B, ITGA9, ITGAV, ITGAX, ITGB7, ITGB8, ITPR1, ITPR2, ITPRIPL1, JAG1, JAM3, JTB, KCNA10, KCNA3, KCNA4, KCNB1, KCNB2, KCND2, KCNH1, KCNH2, KCNH4, KCNH6, KCNJ15, KCNK16, KCNQ3, KCNS1, KCNS2, KIAA0319, KLB, KRTAP19-3, LAG3, LAYN, LCT, LDLR, LGR6, LILRB4, LINGO4, LMTK2, LRBA, LRFN5, LRIT2, LRIT3, LRP1, LRP1B, LRP5, LRP6, LRRC32, LRRC3B, LRRC8D, MAL2, MCTP1, MCUR1, MEGF11, MEGF8, MFSD12, MGAM, MGAT5B, MIA2, MINAR1, MME, MRC2, MRGPRD, MS4A10, MST1R, MTNAP1, MUC16, MUC17, MUSK, MXRA8, NALCN, NCEH1, NCLN, NCSTN, NECTIN1, NEO1, NFASC, NINJ1, NKPD1, NLGN1, NPFFR1, NRP1, NRXN1, NRXN3, NTRK1, OPRL1, OR10G9, OR10H3, OR10J1, OR10T2, OR11L1, OR13A1, OR13C2, OR13C5, OR13F1, OR13J1, OR14C36, OR1D5, OR1J1, OR2A2, OR2AT4, OR2C3, OR2D3, OR2S2, OR3A1, OR4F6, OR4K13, OR4N2, OR51I2, OR51T1, OR52D1, OR52J3, OR52N1, OR52N5, OR5AC2, OR5AU1, OR5B2, OR5D14, OR5F1, OR5H15, OR5H2, OR5M1, OR6C2, OR6C4, OR6C70, OR6C76, OR7C1, OR7G1, OR8G5, OR8H1, OR8I2, OR9G4, OR9K2, OTOP1, P2RX5, P2RY1, P2RY4, PACC1, PCDH10, PCDH19, PCDH7, PCDHA1, PCDHA13, PCDHA2, PCDHA4, PCDHA9, PCDHB1, PCDHB12, PCDHB16, PCDHB3, PCDHB9, PCDHGA10, PCDHGA12, PCDHGA2, PCDHGA5, PCDHGA6, PCDHGA7, PCDHGA8, PCDHGB3, PCDHGC4, PCDHGC5, PCNX1, PDE3B, PDGFRA, PDGFRB, PGAP1, PIEZO1, PIGM, PIGR, PIGV, PIGZ, PKD1L1, PKD1L2, PKD2L2, PKDREJ, PLPPR4, PLXNA2, PLXNC1, PMEL, PPP1R3A, PROKR1, PRRG1, PRRG2, PSEN2, PSENEN, PTCH1, PTCH2, PTPRD, PTPRF, PTPRJ, PTPRK, PTPRM, PTPRN, PTPRU, PTPRZ1, PYCARD, RELT, RGS9BP, RHBG, RMP64, RNF112, RNF128, RNF145, RNF182, RNF19A, RNF19B, RNF43, ROBO2, RRH, RTP2, RYR1, RYR2, RYR3, S1PR1, SCARA3, SCN8A, SCN9A, SCNN1G, SDK1, SDK2, SELP, SEMA4D, SEMA6A, SIGLEC10, SIGLEC6, SLAMF1, SLAMF9, SLC10A2, SLC11A2, SLC12A1, SLC12A5, SLC13A5, SLC16A12, SLC16A13, SLC16A14, SLC16A7, SLC18A1, SLC18A2, SLC1A7, SLC20A1, SLC22A14, SLC22A3, SLC22A6, SLC22A9, SLC23A2, SLC25A53, SLC26A2, SLC26A6, SLC26A7, SLC27A4, SLC29A2, SLC30A3, SLC35G2, SLC38A10, SLC38A5, SLC39A1, SLC41A3, SLC43A1, SLC43A3, SLC45A2, SLC49A3, SLC4A1, SLC4A10, SLC4A11, SLC4A3, SLC4A4, SLC4A5, SLC4A8, SLC52A1, SLC5A4, SLC60A2, SLC6A1, SLC6A13, SLC6A2, SLC6A3, SLC6A6, SLC6A7, SLC71A1, SLC7A13, SLC7A7, SLC9A1, SLC9A2, SLC9A4, SLCO1B1, SLCO5A1, SLITRK1, SLITRK2, SMO, SPEM1, SPN, SPPL2B, SRD5A3, STAB1, STRA6, STX1B, STX7, SV2B, SYNPR, SYPL2, SYT10, TAAR1, TAAR9, TAS2R41, TEDDM1, TENM1, THBD, TIE1, TIMD4, TLCD5, TLR6, TM4SF4, TM9SF4, TMC2, TMC4, TMCC3, TMEM100, TMEM126B, TMEM132A, TMEM132B, TMEM139, TMEM140, TMEM176A, TMEM201, TMEM245, TMEM25, TMEM255B, TMEM41A, TMEM60, TMEM63C, TMEM79, TMIGD2, TMPRSS6, TMTC1, TMTC2, TMUB2, TMX4, TNFRSF13B, TPO, TRPA1, TRPM1, TRPM2, TRPM3, TRPM5, TSHR, TSPAN16, UBXN8, UGT3A2, USP19, UST, UTS2R, VAMP1, VANGL1, VANGL2, VIPR2, VN1R2, WBP1, WDR81, XCR1, XKR7, XKR9, ZACN, ZDHHC4, ZDHHC5, ZDHHC8, ZFTRAF1, ZP2, ZPLD1
